Paper: PMC9843885
Source: Rummagene, which extracts columns of genes from supplementary tables. Genes are given as human symbols even where the study used another organism, and not in the table's order.

Column: 40478_2023_1507_MOESM2_ESM.xlsx-qRT-PCR-Supplementary_Table_S1_-_List_of_aRT-PCR_primers_used_in_this_study
Caption: LightCycler 480 II (Roche) using SYBR Green PCR Master Mix (Thermo Fisher Scientific). The **2**  Additional file 2: Table S1. List of aRT-PCR primers used in this study
Genes (7): DUSP6 ETV1 ETV4 ETV5 GAPDH SLC7A11 SPRY4

Column: 40478_2023_1507_MOESM6_ESM.xlsx-CIC-OE_TS603-Unnamed_1
Caption: pathway in gliomas [4, 25]. Strikingly, RNA-sequencing analysis revealed the reduced SLC7A11 expression in TS**6**  Additional file 6: Table S5. Differentially regulated genes with q < 0.01 and FC > 1.5 in CIC-OE TS603
Genes (792): AARS1 ABCB9 ABITRAM ABR ACAT2 ACLY ACP7 ADAM17 ADAMTS12 ADAMTS9 ADAMTSL1 ADGRE2 ADGRG6 ADGRL3 ADM ADORA2B ADPRM ADRB2 AFDN AGT AJAP1 AK1 AK4 ALDH1L2 ANGPTL4 ANKH ANO5 ANXA3 AOPEP APBA1 APLF APLP1 APOE APOL6 APOO ARHGAP10 ARHGAP29 ARL15 ARL4C ARRDC4 ASNS ASTN1 ATCAY ATF3 ATF6 ATL1 ATP5MC1 ATP5MC3 ATP6V0E2 ATP6V1C2 ATP8B1 ATP9A ATRNL1 B4GALNT1 B4GAT1 BARX1 BATF3 BBC3 BDNF BEND7 BEST1 BEX2 BEX4 BICC1 BMP5 BMP7 BMPR1B BNC1 BRINP2 BRINP3 BRME1 BTC BTG1 C11orf86 C16orf86 C1QL1 C7orf57 C8orf33 CA12 CA2 CACNB4 CADM2 CADM4 CALB2 CALCR CALD1 CALHM3 CALHM4 CALHM5 CAMK2N1 CAMK4 CARS1 CASP6 CAV2 CBS CC2D2A CCDC149 CCDC57 CCDC74B CCNB1IP1 CCND2 CCND3 CD177 CD200 CD33 CD55 CDC20 CDC42EP1 CDCA3 CDH10 CDH20 CDKN1C CDKN2C CEACAM1 CEBPB CEBPG CEND1 CENPX CEP70 CEP97 CFAP45 CHIC2 CHRM3 CHST12 CHST15 CIAO2A CIB2 CIC CISH CLEC2B CNIH2 CNRIP1 CNTN1 COA8 COL10A1 COL12A1 COL13A1 COL14A1 COL22A1 COL3A1 COL4A1 COL4A2 COL5A2 COL6A2 COLEC12 CORO1A CORO6 COX19 COX6B1 COX7B COXFA4L2 CPE CPLX1 CPVL CRABP2 CREB5 CREG2 CREM CRISPLD1 CSDC2 CSPG5 CSRP2 CSTA CTSB CTSC CX3CL1 CXCL8 CXCR4 CYB561 CYB5R2 CYP2R1 DAPL1 DCC DCHS1 DCTPP1 DDHD1 DDIT3 DDR2 DDX19B DGKB DGKG DHCR24 DIPK1A DIPK2A DIRAS1 DIRAS2 DISP2 DMTF1 DNAAF9 DNAL1 DNER DOCK9 DONSON DPH6 DPYSL5 DRD2 DSCAM DSEL DTX3L DUSP1 E2F7 EBF2 EBP EDEM3 EDN1 EDNRA EEIG1 EFNA4 EFNA5 EID1 EIF1 EIF4EBP1 EIF5 ELOVL7 EMB ENDOD1 ENO3 ENOX2 EPB41L1 EPHA4 ERG28 ESRRG ETS1 ETV5 EZH1 FABP7 FAM111B FAM131B FAM13A FAM13C FAM171B FAM222A FASN FASTKD1 FBLL1 FBN1 FBXO25 FCER2 FGF1 FGF13 FGFBP3 FHL2 FIBCD1 FKBP9 FLG FLVCR1 FMN1 FMN2 FN3K FNDC10 FNTA FOXS1 FSTL5 FUT1 FZD3 FZD8 GABBR2 GABRA3 GADD45A GADD45B GAL3ST4 GALK1 GAP43 GAS1 GASK1B GDF15 GEMIN6 GFRA1 GIPR GLMP GNG11 GOLT1A GPCPD1 GPM6A GPM6B GPR137 GPR137C GPR153 GPR162 GPR3 GPR4 GRAMD1B GREB1L GREM2 GRIK1 GSTM4 GTPBP10 GTPBP2 GUCY1A2 GULP1 GYPC H2AC25 H2AC6 HAS2 HBE1 HCFC1R1 HEATR5A HERC1 HEXD HEY1 HGF HIF1A HIP1 HKDC1 HLA-DMA HMGA2 HMGCR HMGCS1 HNMT HPSE HS3ST2 HSD17B2 HSD17B7 HSPA4L HSPB1 HSPE1 HTR7 HYAL1 HYAL3 IARS1 IDI1 IFI16 IFI44L IFI6 IGFBP1 IGFBP3 IGFBP4 IL11 IL15 IL1A IL1B IL20RB IMPACT INA INHBE INKA2 INTU IQCB1 IRF1 IRS1 ITGA2 ITPRIPL1 JAG1 JAM2 JDP2 JMY JPH4 KCND2 KCNH3 KCNK10 KCNK2 KCNK3 KCNV1 KDM7A KIAA0040 KIAA1217 KIF26B KIF5C KLF2 KLF6 KPNA4 KRT14 KRT16 KRT17 KRT18 KRT5 KRT75 LAD1 LBH LCP1 LCTL LDOC1 LGR4 LHFPL1 LHFPL2 LHX6 LIAS LIPG LIPH LONP1 LOX LOXL3 LPXN LRATD2 LRCH2 LRIG1 LRP5 LRRC8B LRRC8C LTF LTO1 LURAP1L LYPD5 MAB21L1 MAN1A1 MAOA MB21D2 MCF2L MCTP2 MDH1 MEF2C MEST MFNG MFSD6 MGAT3 MGMT MICA MICAL2 MITF MKNK2 MLLT11 MME MMP2 MORC4 MPC1 MPP2 MPZL2 MRAS MSMO1 MSRB1 MSTN MT3 MTHFD1L MTUS1 MUC13 MVK MYBPH MYL6 MYLK NAAA NACAD NCF2 NCK2 NCOA5 NDRG2 NDUFB3 NECAB3 NES NFKBIL1 NGFR NHERF1 NLRP1 NMBR NMI NNMT NOG NOL8 NOTCH3 NOTCH4 NPAS2 NPW NQO1 NR1D2 NR4A2 NRCAM NRG3 NRP1 NRP2 NRXN2 NSDHL NT5DC3 NTF3 NTRK2 NUAK2 NUDT4 NUPR1 NXPH2 OARD1 ODAD3 OLFM1 OSCAR OSTN P2RX4 P3H2 PAIP2B PAK1 PAPSS2 PARD6A PARM1 PARP11 PARP12 PARP8 PAWR PAX9 PBX1 PCDH1 PCDH10 PCDH15 PCDHA3 PCDHAC2 PCDHGB7 PCLAF PDE10A PDE3B PDE4A PDE8B PDGFRL PDLIM1 PEX5L PGAM1 PHGDH PHLDB2 PIANP PIP5K1B PITX1 PKD1 PKNOX2 PKP1 PLEKHG1 PLN PLPP2 PLPPR2 PLXNC1 PMEPA1 PNPLA6 POLQ POLR2L POLR3C POSTN POU4F2 PPM1L PPM1M PPME1 PPP1R15A PPP1R16B PPP4R4 PRADC1 PRKAG2 PRKCZ PRMT8 PROKR1 PRPF39 PRPS2 PRRT2 PRSS23 PSMA2 PTCH1 PTK2B PTPRC PTPRE PTPRM PVR PYROXD1 R3HDM2 RAB26 RAB33A RAB38 RAB3A RAB3B RAB3IP RAD52 RAMP2 RAPGEF5 RASSF1 RASSF2 RBCK1 RBFOX1 RCAN3 RCN1 RDH8 REEP2 REPS2 RFX4 RGCC RGMA RHBDL3 RHOBTB1 RHOJ RIMS1 RIMS2 RND2 RNF144A RNF157 RNF180 ROBO2 RPL22L1 RPS27 RRM2 RSL24D1 RSPO3 RTL8B RTL8C RTN1 RUSC1 RXFP2 RYR2 S100P S1PR1 S1PR5 SALL2 SAMD5 SCGB3A2 SDCCAG8 SDSL SEL1L SEMA3C SEMA6B SENP6 SEPTIN3 SERPINB8 SERPINE2 SERTAD4 SESN2 SESN3 SESTD1 SFRP1 SGCD SH3GL2 SH3YL1 SHMT2 SKP2 SLC12A7 SLC17A6 SLC1A4 SLC22A17 SLC25A11 SLC25A16 SLC25A38 SLC26A7 SLC2A6 SLC35F2 SLC36A4 SLC38A4 SLC3A2 SLC40A1 SLC43A1 SLC4A8 SLC67A1 SLC6A12 SLC7A11 SLC7A14 SLC7A8 SLC9A9 SLFN5 SLIT2 SLITRK1 SLITRK4 SLITRK5 SLPI SMCP SNRNP25 SOCS2 SP100 SPATA7 SPINK13 SPINK6 SPIRE1 SPOCK3 SPP1 SPX SQOR SRC SRPX SRRM3 SRSF4 ST3GAL5 ST6GAL1 ST8SIA1 ST8SIA2 ST8SIA6 STC1 STEAP1 STEAP2 STS STX3 SUMO2 SUPT3H SYNGR3 SYNJ2 SYP SYT13 SYT17 SYT7 TAF4B TAGLN TAL1 TANC2 TATDN1 TBC1D8 TCAF1 TCAF2 TCEA1 TCP11L2 TCTN2 TEAD3 TEX19 TEX29 TGFA THBS4 THOC1 THTPA TIGD2 TIMM17A TIMP3 TLCD3B TLE3 TLL1 TMC7 TMCC2 TMCC3 TMEM132D TMEM14A TMEM151B TMEM255B TMEM268 TMEM47 TMEM92 TMEM97 TMEM98 TMT1A TNFRSF11B TNNC1 TNS4 TOP1MT TPD52L1 TPPP TPST2 TRIB1 TRIB3 TRO TRPC6 TRPM7 TRPM8 TSC22D3 TSEN34 TSLP TSNARE1 TSPAN12 TSPAN7 TSTD2 TTC17 TTC19 TTC39B TTC39C TTYH1 TUBA1A TUBB2A TUBB2B TUBB4A TUBG1 TXNL4B TYW5 UBE2QL1 UBE3D UCHL1 UNC13D UNC5A UNC5B UNC5D UPK3B UPP1 USB1 UTS2 VASH2 VAT1L VEGFA VGF VIP VMA21 VPS26A VPS37B VWA5A WARS1 WDR54 WDR74 WNT5B WWTR1 XBP1 XIRP2 XPOT YARS1 YBX3 ZC3H8 ZCCHC7 ZDHHC2 ZFAND1 ZFAND2A ZNF146 ZNF16 ZNF202 ZNF33B ZNF354A ZNF385A ZNF395 ZNF501 ZNF502 ZNF517 ZNF589 ZNF605 ZNF618 ZNF76 ZSWIM5

Column: 40478_2023_1507_MOESM3_ESM.xlsx-TS603_CIC_vs_Ctrl-Supplementary_Table_S2_-_CIC_binding_partners_identified_by_mass-spectrometry
Caption: CIC is negatively regulated by phosphorylation event on serine 17**3**  Additional file 3: Table S2. CIC binding partners identified by mass-spectrometry
Genes (11): ATP5F1B CES1 CIC COL14A1 FN1 HSPA8 HSPA9 KPRP KRT1 NME4 PPM1B

Column: 40478_2023_1507_MOESM3_ESM.xlsx-TS603_CIC_vs_CIC_S173A-Supplementary_Table_S2_-_CIC_binding_partners_identified_by_mass-spectrometry
Caption: CIC is negatively regulated by phosphorylation event on serine 17**3**  Additional file 3: Table S2. CIC binding partners identified by mass-spectrometry
Genes (15): ARG1 ATP5F1A ATP5F1B CAV1 CES1 COL14A1 DSG1 HSPA8 HSPA9 HSPB1 JUP KPRP KRT1 NME4 SNRPA
